Paper: PMC5875878
Gene lists read by software from the paper's tables and supplementary files (Rummagene). Names were converted to human gene symbols, whatever the organism studied; row order is not kept.

Column: pcbi.1006042.s009.xlsx-GAD_genes_barcode_csv-SYMBOL
Caption: Alzheimer’s disease of which 534 are present in the gene expression data from GEO (**S6 Table**)  Genes associated with Alzheimer’s disease from the genetic association database.(XLSX)  Click here for additional data file
Genes (530): IL10, SCD, TFB2M, DNMBP, GRIN2B, ADRB3, TBXA2R, APOA1, DRD2, COL6A2, IFNGR1, LDLR, APH1B, RXRA, MMP16, VTI1B, APBB1, HNF1A, SOCS1, CCL8, PSEN2, MICA, HLA-DRB1, CXCL12, DLD, CYP11B2, HSPD1, LRP8, PIK3R1, NOTCH4, C1R, TP73, EDNRB, PTGER4, PIP4K2B, IL4, COL6A1, TRAF2, MYH13, APOB, GRIN3A, COL1A1, CDK5, CD40LG, C3, FGG, CALCR, EFNA3, TNFAIP3, IDE, VWA7, LTA, TIMP2, AR, CDK5R1, PARD6A, TOMM40, ENPP1, PLA2G7, PCSK1, BMP1, TRAF5, GSTM3, HNF4A, CHRNA3, PPARGC1A, HSPG2, IRS1, RNASEL, HMGCR, ARF1, TTR, DGAT1, PRKAB2, ESR2, CIITA, IL12A, SELE, CCL2, PLA2G4A, CCL4, MEFV, HTR2A, IGF2R, LRP1, ABCG2, GPAM, FTCD, CDKN2A, ACTN3, F13A1, FGF2, APOC2, CD14, CA9, SHB, CTSK, TRAF1, CBS, PTGIS, VCAM1, MARK4, ADIPOR2, GCK, POSTN, DLST, FSHR, MME, UBE2I, TNFRSF1B, PRNP, EIF4EBP1, CDH11, NCSTN, SMAD3, HLA-A, PTGS2, TNF, CSK, LCT, CX3CL1, TLR4, LIPC, PPP3R1, LRP2, NTF3, CAMK2G, GSK3B, LIPA, MLYCD, SERPINA3, TAF1, SPARC, CCL3, FGFR2, RARG, TNFRSF11B, CYP2C18, PICALM, BCHE, BLMH, PLAU, HTRA1, PARP1, VWF, AKT1, CD33, SCAP, BCR, GATA1, GRPR, GSTO2, CYP26A1, B4GALT1, VAMP2, ACAN, IL1R2, IGF1, ABCC8, F3, PPARG, MAPT, CETP, OGG1, CPE, BMP7, KRT8, TFAM, SOAT1, ALOX5, SLC6A3, MMP9, APOA5, GNB3, FYN, PTH1R, ALOX12, CSPG4, CSF2, AGER, VEGFA, MTHFD1, GSTP1, HTR2C, TBXAS1, BACE2, ACACB, AGT, KDR, PTH, PTGER1, DNM2, COX15, ABCG5, CAT, CHRNB2, NGFR, CCR2, PCSK2, TNFSF11, PSEN1, CEBPA, INS, MT-CO3, GHR, CH25H, VTI1A, BACE1, S100A6, GSTO1, GSTT1, MTOR, MT-CO1, HTR6, IL2, PTPRA, A2M, STX1A, NTRK2, HSPA1A, NAT1, NPPB, APOC3, PTGER2, ACAT1, SELP, TNFRSF11A, IGFBP4, POU2F1, LMNA, PTGIR, REG3A, CD9, GC, DYRK1A, FGFR3, SPP1, LEPR, TGFB1, MTR, VKORC1, CST3, NGF, MAOA, ADIPOQ, HSD11B1, HMOX1, SLC17A1, FGA, CTSD, VLDLR, LTB4R, IRS2, F10, TRAF4, CREM, PTGFR, NRG1, SST, FGF1, TNFRSF1A, CASR, PLAT, HHEX, CYP19A1, ADRA1A, NOS3, TRAF6, CHRNA4, NOS2, MTHFD1L, THRA, PTBP1, FGFR1, COMP, LCAT, IL6, BDNF, DBH, CYP2D6, ELN, PAFAH1B1, OLR1, FAS, PTPN1, NCAPD2, ATP8B4, IL18, MMP19, TNFRSF6B, THBD, RFC1, PRKAG3, CR1, NR1H4, PRKAB1, MYC, CARD8, LPL, PTGER3, KLF5, SEMA3A, DAPK1, PPP1R3A, PPARA, SLC2A4, GRIN3B, ACTA1, CPT1B, ADH1A, PLA2G6, IGFBP3, CHRNA7, FGF23, KEAP1, IL4R, TPT1, ALG10, SERPINC1, AGTR1, GH1, ADIPOR1, PPARGC1B, PSENEN, P2RY12, WT1, IL18R1, CCND3, SNCA, CST8, TRIB3, CEBPD, CFB, SNX5, PRKACB, EGR2, PPARD, IL11, HMGCS1, COL25A1, PNMT, CLU, ESR1, GHRH, APEX1, ANGPT4, TP53, A2ML1, MT-CO2, ABCD1, ITGA2B, KIF11, TFCP2, IL1R1, ALOX15, RELN, WWC1, LPA, CREBBP, IGFBP2, PLA2G2D, PPIL2, ABCA12, GAB2, LHB, EDNRA, CYP46A1, BRD2, GSTM1, APH1A, STK11, TRAF3, MMP2, THRB, GAPDH, EDN1, MTHFR, IL1B, LHCGR, P3H3, GPX1, TNNI3, SRD5A2, NR1H2, IGF1R, CCR1, HMGCS2, DRD3, BMP4, SERPINE1, COMT, USF2, NPC1, GAPDHS, TCF7L2, REN, ADRB1, RUNX2, CTSS, MMP1, MPO, LTC4S, SREBF1, IGFBP1, CHAT, CACNA1A, FRS3, PRKAA1, IL6R, TIMP1, IL33, ACE, CYP1A1, APOE, ENO2, NFKB1, ABCA1, ABL2, PTGES, PDGFRB, ADRB2, PCNT, COX10, CREB1, AHSG, CAV1, CRP, SIRT1, DAB2, SLC2A1, KCNJ11, IGFBP5, PIN1, USF1, PEA15, F7, ABCB1, BLOC1S3, IL3, NQO1, PSMB9, SCARB1, ICAM1, ALDH2, ABL1, SRF, CTNNA3, ADRA2A, DRD1, CPT1A, ALPL, GDF15, MLXIPL, PTGS1, SLC6A12, MYO10, OTC, SEMA4D, CYP17A1, DRD4, JAG1, NTRK1, IRS4, RARA, HSPA2, IGFBP6, LRAT, MICB, GRB2, AGTR2, XRCC1, IL1A, PPP3CA, TF, F2, BMP3, FGB, CFH, PCK1, PZP, HSPA1B, NRF1, MAPK8IP1, ADAM12, PRKG1, CCR5, COL11A2, LRPAP1, CNTFR, RXRB, GAD2, LRP5, PLTP, VDR, ADAM9, AQP10, PDGFRA, RFC3, SLC27A2, MLX, APP, RARB, GHRHR, PYGB, BIN1, ZNF224, PIK3CA, FGF13, CXCL8, EGR3, HLA-DRA, YWHAZ, PTPRC, STAR, LRRK2, TNXB, UBQLN1, ACHE, PTPN6, PI4KB, RXRG, IFNG, SLC18A3, UCP3, MMP3, IL1RN, ITGA2, ADAM17, IGF2, NPY2R
